Paper: PMC5814174
Gene lists read by software from the paper's tables and supplementary files (Rummagene). Names were converted to human gene symbols, whatever the organism studied; row order is not kept.

Column: oncotarget-09-5786-s003.xlsx-Sheet1-Gene
Caption: discovered 120 circRNAs that are differentially expressed (p value < 0.01, likelihood ratio test). **Supplementary Table 2**
Genes (92): ACVR2A, ADGRD1, AKT3, ALS2, ANKRD36, ANO6, APLF, ARFGEF1, ATAD2B, ATF6, ATP2C1, BNC2, CEP70, CEP85L, CEP95, CNN1, COL21A1, CPLANE1, DNAH14, DOCK1, DYNC2I1, EPB41L2, ERI3, EVI5, EXOC6B, EXOSC1, FAM216A, FARP2, FCGBP, FGFR1, FKBP3, FNDC3A, FOXP1, FTO, GALK2, GKAP1, GPHN, HADHB, HERPUD2, HTT, KATNAL1, KCTD3, KDM8, LIFR, LPAR3, LRCH3, MBOAT2, MEIS3, MYLK, MYOCD, N4BP2L2, NEDD4, NOX4, PDLIM5, PGM5, PIK3C2A, PIK3R3, PLEKHM2, POLR3C, PPP6R2, RBM5, RNF216, SCCPDH, SCN7A, SENP6, SFMBT2, SH3D19, SIL1, SIPA1L1, SLC43A1, SLC45A4, SMOC2, STK3, TBC1D1, TBCK, TCEA1, TMEM245, TNIK, TRPC1, TSG101, UBE2D2, UIMC1, VPS13A, WASHC3, WDR41, YTHDF2, ZC3HC1, ZFPM2, ZNF124, ZNF430, ZNF544, ZNF91

Column: oncotarget-09-5786-s002.xlsx-Sheet1-Gene
Caption: in the EC tissue, which produced over ten circRNAs and thus represent ‘circRNA hotspots’ (**Supplementary Table 1**)
Genes (285): ADAMTS19, AGTPBP1, AKAP10, AKAP13, AKT3, ANKIB1, ANKRD13C, ANKRD36, ANKRD36C, APLF, AQR, ARHGAP10, ARHGAP26, ARHGEF12, ARIH1, ARMC9, ARMH3, ASH1L, ATAD2B, ATE1, ATM, ATP8B4, ATP9B, ATRNL1, ATRX, ATXN10, ATXN2, BARD1, BAZ2B, BBS9, BIRC6, BPTF, BRWD1, BTAF1, CANX, CAPRIN1, CCAR1, CCDC7, CCDC91, CCZ1, CCZ1B, CDC42BPA, CDK13, CDKAL1, CEP112, CEP128, CEP192, CEP350, CEP70, CHD2, CHD9, CLASP2, CNKSR3, CNTLN, COL3A1, COP1, CPLANE1, CREBBP, CSE1L, CSPP1, CUL5, DDX17, DENND1A, DENND1B, DENND4A, DENND4C, DENND5B, DGKB, DLG1, DMBT1, DMD, DMXL1, DNAH14, DOCK1, DPP8, DPY19L2, DYNC2H1, EEA1, EFCAB13, EHMT1, EIF4G3, ELF2, ENPP1, EP300, EPS15, ERC1, ESR1, ESYT2, ETFA, EVI5, FAM13B, FARP2, FBXL20, FCHO2, FER, FIP1L1, FNDC3A, FNDC3B, FOCAD, GFPT1, GKAP1, GMPS, HEATR5B, HECTD1, HERC1, HERC4, HOOK3, HP1BP3, HUWE1, IBTK, IFT81, IFT88, INTS8, IQGAP1, ITCH, ITPR2, KCNMA1, KDM1A, KIF1B, KLHDC1, KMT2C, KMT2E, LARP1B, LARP4, LRBA, LRCH3, LTBP1, MACF1, MAN2A1, MAP4K3, MAP4K5, MED13, MGA, MIGA1, MKLN1, MSH3, MTR, MTREX, MUC16, MYH11, MYO9A, NBAS, NBEAL1, NBPF10, NBPF14, NBPF19, NBPF20, NCKAP1, NCOA1, NCOR1, NCOR2, NDUFS1, NEK1, NEMF, NF1, NOX4, NPEPPS, NRDC, NUP133, NUP153, NUP98, OGA, OSBPL9, PALLD, PAN3, PARD3, PARG, PATJ, PCCA, PCM1, PCNX1, PCNX2, PDLIM5, PDS5A, PDS5B, PGR, PHF20, PHKB, PICALM, PIK3C2A, PKD2, PLEKHA5, PLEKHH2, POLB, POLI, PPA2, PPP6R3, PRDM5, PRKDC, PRPSAP2, PSME4, PTK2, PTPN12, PTPN13, PTPN4, PUM2, RABGAP1, RALGAPA1, RARS1, RBM39, RC3H2, RERE, REV3L, RGS22, RNF111, RNGTT, ROCK1, RPS6KA5, RPS6KC1, RSF1, RUFY2, SBF2, SCAF8, SCFD1, SCMH1, SEC31A, SEMA3C, SENP6, SETD2, SFMBT2, SLF2, SLMAP, SMARCC1, SMCHD1, SNX13, SNX14, SOAT1, SOS2, SPAG9, SPATA6, SPECC1L, SPG11, SPIDR, SSBP2, ST7L, STAG1, STK3, STK33, STK39, SVIL, SYNE1, SYNE2, TASOR, TBC1D1, TBC1D19, TBC1D32, TBC1D5, TBCD, THADA, TMEM245, TRAPPC8, TRPM7, TTBK2, TTC3, TUT4, UBA2, UBAP2, UBE4B, UBQLN1, UBR1, UBR2, UBR3, UBR5, UGGT2, USP25, USP3, USP33, USP34, USP37, USP48, UTRN, VMP1, VPS13B, VPS35L, VWA8, WDFY3, WDR12, WDR7, WRN, XPO1, ZDHHC20, ZEB1, ZMYM2, ZMYM4, ZNF638

Column: oncotarget-09-5786.nxml--Gene
Caption: transcribed from the exons and 3 from introns of known genes, while the remaining 1**4**  Two up-regulated and the top ten down-regulated circRNAs that show unified direction of expression in all six endometrial cancer (EC) samplesNchr16:21457771|21889392*DNAH14FNDC3ATBC1D1ADGRD1KCTD3APLFALS2ERI3ATP2C1GPHNVPS13A
Genes (11): ADGRD1, ALS2, APLF, ATP2C1, DNAH14, ERI3, FNDC3A, GPHN, KCTD3, TBC1D1, VPS13A
